Paper: PMC4783947
Gene lists read by software from the paper's tables and supplementary files (Rummagene). Names were converted to human gene symbols, whatever the organism studied; row order is not kept.

Column: ijms-17-00215.nxml--Receptor
Caption: The tissue distribution and main function of the different LPA receptors are summarized in **Table 1**  Expression pattern of LPA receptors and their known physiological functions in mice and humansLPA1HumanLPA2LPA3LPA4LPA5LPA6
Genes (5): LPAR1, LPAR2, LPAR3, LPAR4, LPAR5
